Paper: PMC6269889
Gene lists read by software from the paper's tables and supplementary files (Rummagene). Names were converted to human gene symbols, whatever the organism studied; row order is not kept.

Column: molecules-18-03379.nxml--Receptor
Caption: to the development of peptide radio-pharmaceuticals for specific diagnostic imaging and/or therapy of cancers. **Table 2**  Peptide receptors, disease indications and peptide probe in clinical usesst2GRPRαvβ3CCK2RGLP-1RMC1RVIPRNK-1R
Genes (6): CCKBR, GLP1R, MC1R, GRPR, TACR1, VIPR1
